Source: Rummagene, which extracts columns of genes from supplementary tables. Genes are given as human symbols even where the study used another organism, and not in the table's order.

Genes (28): BEND7, CBFB, FSBP, HMBOX1, HNRNPK, KDM1A, KLF12, NAIF1, NR2C1, NR2C2, PCBP1, PCBP2, PCBP3, POT1, RECQL, RUNX1, RUNX2, SRBD1, TERF1, TINF2, TPP1, VEZF1, ZBTB10, ZBTB48, ZBTB7A, ZNF276, ZNF524, ZNF827
Column: ncomms14334-s3.xlsx-supplementary_data_2-Unnamed_1
Caption: Supplementary Data 2Label-free results covering the hits represented in the heat map (Fig. 2a)

Paper: PMC5309834
